Gene lists read by software from the paper's tables and supplementary files (Rummagene). Names were converted to human gene symbols, whatever the organism studied; row order is not kept.

Genes (12): CCL11, CCL2, CCL3, CXCL1, CXCL12, DUSP5, GAPDH, IL15, IL17A, IL31, IL6, IL7
Column: 12951_2024_2513_MOESM1_ESM.docx-1-Gene

Genes (6): ABCE1, DLX5, DUSP5, IL24, NUCLEOLIN, SNAI2
Column: 12951_2024_2513_MOESM1_ESM.docx-3-11_common_elements_in_miRBD_TarBase_v_8_miRTargetLink_and_DIANA

Genes (5): ARPP19, CREB1, GSK3B, NETO2, PCGF6
Column: 12951_2024_2513_MOESM1_ESM.docx-3-11_common_elements_in_miRBD_TarBase_v_8_miRTargetLink_and_DIANA_1

Genes (9): CRK, DUSP5, MAP3K1, MEF2C, NTRK2, PPM1A, PRKCB, RAP1A, TAOK1
Column: 12951_2024_2513_MOESM1_ESM.docx-4-Gene_Name

Paper: PMC11084011
